Paper: PMC5638226
Source: Rummagene, which extracts columns of genes from supplementary tables. Genes are given as human symbols even where the study used another organism, and not in the table's order.

Column: pcbi.1005598.s004.txt--Description
Caption: 10. Import the data table by choosing File>Import>Table>File and selecting the data table, **S1 Dataset**  Cell line mutations.This dataset contains the mutations in the cell lines used in the worked example.(TXT)  Click here for additional data file
Genes (1622): AAK1 ABCA3 ABCC3 ABCC4 ABI1 ABL1 ABL2 ACACA ACACB ACKR3 ACOXL ACSL6 ACVR1 ACVR1B ACVR1C ACVR2A ACVR2B ACVRL1 ADAM10 ADAM12 ADAM17 ADAM18 ADAM22 ADAM28 ADAM29 ADAM32 ADAMTS18 ADAMTS19 ADAMTS2 ADAMTS20 ADAMTSL3 ADARB2 ADCK1 ADCK2 ADCK5 ADGRB1 ADGRB3 ADGRG4 ADHFE1 ADK AFDN AFF1 AFF3 AFF4 AGAP2 AIFM1 AIFM3 AKAP12 AKAP4 AKAP6 AKAP9 AKT1 AKT2 AKT3 ALDH7A1 ALK ALPK1 ALPK2 ALPK3 ALS2 AMER1 AMHR2 AMZ2 ANAPC5 ANGPTL4 ANKK1 APAF1 APBB1IP APC AR ARAF ARFGEF1 ARHGAP26 ARHGAP29 ARHGDIB ARHGEF10 ARHGEF12 ARHGEF7 ARID1A ARNT ASH2L ASPH ASPSCR1 ASTN1 ATF1 ATF2 ATIC ATM ATP10A ATP11A ATP13A5 ATP8B1 ATR ATRX AURKA AURKB AURKC AXIN1 AXIN2 AXL B3GALT6 BAD BAG4 BAG6 BAK1 BAP1 BAX BCAR1 BCKDK BCL10 BCL11A BCL11B BCL2 BCL2A1 BCL2L1 BCL2L11 BCL2L2 BCL3 BCL6 BCL7A BCL9 BCR BGLAP BICRA BID BIK BIRC2 BIRC3 BIRC5 BIRC6 BLK BLM BLNK BMF BMI1 BMP2K BMP4 BMPR1A BMPR1B BMPR2 BMX BNIP3 BRAF BRCA1 BRCA2 BRCC3 BRD2 BRD3 BRD4 BRDT BRF2 BRIP1 BRSK1 BRSK2 BTG1 BTK BTRC BUB1 BUB1B C1QTNF12 CACNA1F CACNB2 CAD CAMK1 CAMK1D CAMK1G CAMK2A CAMK2B CAMK2D CAMK4 CAMKK1 CAMKK2 CAMKV CARD10 CARD11 CARD14 CARD9 CARS1 CASK CASP1 CASP10 CASP2 CASP3 CASP4 CASP6 CASP7 CASP8 CASP9 CATSPERB CBFA2T3 CBFB CBL CCDC170 CCDC50 CCDC6 CCL3 CCL4 CCNA1 CCNA2 CCNB1 CCNB1IP1 CCND1 CCND2 CCND3 CCNE1 CCNG1 CCNT1 CCR1 CCR4 CCR5 CD160 CD40 CD40LG CD44 CD79A CD79B CDC25A CDC25C CDC34 CDC42 CDC42BPA CDC42BPB CDC42BPG CDC5L CDC7 CDC73 CDH1 CDH11 CDH2 CDH3 CDK1 CDK10 CDK11A CDK11B CDK12 CDK13 CDK14 CDK15 CDK16 CDK17 CDK18 CDK19 CDK2 CDK20 CDK3 CDK4 CDK5 CDK6 CDK7 CDK8 CDK9 CDKL1 CDKL2 CDKL3 CDKL4 CDKL5 CDKN1A CDKN1B CDKN2A CDKN2B CDKN2C CDKN2D CDX2 CEBPA CEP43 CERT1 CFI CHD1 CHD5 CHD8 CHD9 CHEK1 CHEK2 CHIC2 CHL1 CHN1 CHRNA3 CHRNA5 CHRNB4 CHUK CIC CIITA CILK1 CIT CLK1 CLK2 CLK3 CLK4 CLP1 CLPTM1 CLPTM1L CLTC CLTCL1 CMC4 CNBP CNTN1 CNTN5 CNTN6 CNTRL COA3 COL14A1 COL18A1 COL1A1 COL3A1 COPS5 COQ8A COQ8B COX6C CPAMD8 CPNE5 CREB1 CREB3L2 CREBBP CRKL CRP CRTC1 CSF1R CSF2 CSF3 CSF3R CSK CSMD3 CSNK1A1 CSNK1A1L CSNK1D CSNK1E CSNK1G1 CSNK1G2 CSNK1G3 CSNK2A1 CSNK2A2 CSPG4 CSPP1 CTBP1 CTBP2 CTDSPL CTLA4 CTNNA2 CTNNB1 CTSL CTSS CTSV CTTN CUBN CXCL10 CXCL12 CXCL9 CXCR1 CXCR2 CXCR4 CYB5R4 CYCS CYFIP1 CYLD CYP17A1 CYP19A1 CYP1A2 CYP1B1 CYP24A1 CYP27B1 CYP2B6 CYP3A4 CYSLTR2 DAB1 DACH1 DAPK1 DAPK2 DAPK3 DAXX DBF4 DBN1 DCLK1 DCLK2 DCLK3 DDB2 DDIT3 DDR1 DDR2 DDX1 DDX10 DDX6 DEK DFFA DFFB DGKB DGKG DHFR DIABLO DICER1 DIP2C DKK1 DLC1 DLL1 DLL4 DMAC2L DMPK DNAH8 DNMT1 DNMT3B DOCK3 DPYD DRD2 DST DSTYK DTX1 DUSP6 DVL1 DYRK1A DYRK1B DYRK2 DYRK3 DYRK4 E2F1 ECM1 EDN1 EDNRA EDNRB EEF1D EEF2K EGF EGFR EHBP1 EIF2AK1 EIF2AK2 EIF2AK3 EIF2AK4 EIF2B5 EIF2S1 EIF3A EIF3H EIF4A1 EIF4A2 EIF4B EIF4E EIF4EBP1 EIF4G1 EIF5A EIF5A2 ELAVL1 ELF4 ELK1 ELL ELN EML4 EP300 EPHA1 EPHA10 EPHA2 EPHA3 EPHA4 EPHA5 EPHA6 EPHA7 EPHA8 EPHB1 EPHB2 EPHB3 EPHB4 EPHB6 EPO EPS15 ERBB2 ERBB3 ERBB4 ERC1 ERCC2 ERCC3 ERCC4 ERCC5 ERCC6 ERG ERLIN2 ERN1 ERN2 ESR1 ESR2 ETV1 ETV4 ETV5 ETV6 EWSR1 EXT1 EXT2 F12 F8 FADD FANCA FANCB FANCC FANCD2 FANCE FANCF FANCG FANCI FANCL FANCM FAS FASLG FASN FASTK FBLN5 FBN1 FBN2 FBXO43 FBXW7 FCGR2B FCRL4 FER FES FEV FFAR2 FGF1 FGF19 FGF2 FGF20 FGF4 FGFR1 FGFR2 FGFR3 FGFR4 FGR FH FHIT FIP1L1 FKBP1A FLCN FLI1 FLNA FLNB FLNC FLT1 FLT3 FLT4 FMN2 FMO4 FN1 FNBP1 FNTA FOS FOXE1 FOXO1 FOXO3 FOXO4 FOXP1 FPGT FRK FRS2 FSCB FSTL3 FURIN FUS FYN FZD1 GAB1 GADD45A GAK GAS7 GATA1 GATA2 GCK GCNT2 GH1 GHR GLG1 GLI1 GLI2 GLI3 GLYAT GLYATL2 GMPS GNAQ GNAS GNRH1 GOLGA5 GOLPH3 GOPC GPC3 GPHN GPR119 GPR141 GPR183 GPR87 GRAMD1B GRB2 GRB7 GRIA3 GRIK1 GRIN2A GRIN2B GRK1 GRK2 GRK3 GRK4 GRK5 GRK6 GRK7 GSDME GSK3A GSK3B GTSE1 GUCY1A2 GUCY2C GUCY2D GUCY2F H4C9 HAPLN1 HASPIN HBD HCK HDAC1 HDAC2 HDAC3 HDAC4 HDAC6 HDAC8 HDLBP HECW1 HEPH HERC2 HGF HIF1A HIP1 HIPK1 HIPK2 HIPK3 HIPK4 HLF HMGA1 HMGA2 HMMR HNF1A HNF1B HNRNPA2B1 HNRNPH1 HORMAD1 HOXA11 HOXA13 HOXA9 HOXC11 HOXC13 HOXD10 HOXD11 HOXD13 HRAS HSF1 HSP90AA1 HSP90AB1 HSP90B1 HSPA1A HSPA1B HSPA4 HSPB1 HSPB8 HUNK ICAM1 ID1 IDH1 IDH2 IFNA2 IFNB1 IFNG IGF1R IGFBP5 IKBKB IKBKE IKZF1 IKZF3 IL17RD IL1A IL1B IL1R1 IL1R2 IL1RAP IL1RN IL2 IL21R IL2RA IL3 IL6ST ILK ING1 INHBA INPP4B INPP5D INSR INSRR IRAK1 IRAK2 IRAK3 IRAK4 IRF4 IRS1 IRS2 ISG15 ITGA10 ITGA5 ITGA7 ITGAV ITGB1 ITGB4 ITGB6 ITGB8 ITIH6 ITK ITPR1 ITPR2 JAG1 JAG2 JAK1 JAK2 JAK3 JARID2 JAZF1 JUN JUNB JUND KALRN KAT6A KAT6B KAT7 KCNH2 KCTD14 KDM5A KDM6A KDR KDSR KIAA1549 KIT KLF6 KLK7 KMT2A KMT2C KNL1 KPNA5 KRAS KSR1 KSR2 KTN1 LAMA1 LAMP1 LASP1 LATS1 LATS2 LCK LCP1 LDHA LDLR LEMD1 LETM2 LGR5 LHFPL6 LIF LIFR LIMK1 LIMK2 LMNA LMNB1 LMNB2 LMO1 LMO2 LMTK1 LMTK2 LMTK3 LNX2 LPP LRGUK LRP1 LRP1B LRP2 LRP6 LRRC2 LRRC7 LRRK1 LRRK2 LSP1 LTBR LTK LTO1 LYL1 LYN LZTR1 MAF MAFB MAGEB16 MAK MALT1 MAMDC4 MAML1 MAML2 MAML3 MAP2K1 MAP2K2 MAP2K3 MAP2K4 MAP2K5 MAP2K6 MAP2K7 MAP3K1 MAP3K10 MAP3K11 MAP3K12 MAP3K13 MAP3K14 MAP3K19 MAP3K2 MAP3K20 MAP3K3 MAP3K4 MAP3K5 MAP3K6 MAP3K7 MAP3K8 MAP3K9 MAP4K1 MAP4K2 MAP4K3 MAP4K4 MAP4K5 MAPK1 MAPK10 MAPK11 MAPK12 MAPK13 MAPK14 MAPK15 MAPK3 MAPK4 MAPK6 MAPK7 MAPK8 MAPK8IP2 MAPK9 MAPKAPK2 MAPKAPK3 MAPKAPK5 MAPKBP1 MARK1 MARK2 MARK3 MARK4 MAST1 MAST2 MAST3 MAST4 MASTL MATK MAX MBIP MCF2 MCL1 MCM3AP MCM4 MDM2 MDM4 MECOM MED13L MEF2A MELK MEN1 MERTK MET MFSD2A MGA MIEN1 MIF MINK1 MITF MKNK1 MKNK2 MKRN3 MLF1 MLH1 MLKL MLLT1 MLLT10 MLLT11 MLLT3 MLLT6 MMP1 MMP2 MMP20 MMP8 MMP9 MN1 MNX1 MOS MPL MPPED2 MRE11 MRTFA MSH2 MSH3 MSH5 MSH6 MSI2 MSMB MSN MST1R MTCL1 MTCP1 MTMR11 MTOR MTUS2 MUSK MUTYH MYB MYBL2 MYC MYCL MYCN MYD88 MYH1 MYH10 MYH11 MYH9 MYLK MYLK2 MYLK3 MYLK4 MYO18B MYO3A MYO3B MYT1 N4BP2 NACA NAV3 NBN NCAM1 NCAPD3 NCKIPSD NCOA1 NCOA2 NCOA3 NCOA4 NEDD8 NEDD9 NEK1 NEK10 NEK11 NEK2 NEK3 NEK4 NEK5 NEK6 NEK7 NEK8 NEK9 NEXMIF NF1 NF2 NFATC1 NFIA NFKB1 NFKB2 NFKBIA NGF NGFR NIN NIPBL NKD2 NKX2-1 NLK NLRP1 NLRP10 NLRP3 NLRP6 NONO NOS2 NOS3 NOTCH1 NOTCH2 NOTCH3 NOTCH4 NOVA1 NPAP1 NPAT NPM1 NPR1 NPR2 NPRL2 NR1H3 NR2F1 NR3C1 NR4A3 NRAS NRBP1 NRBP2 NRK NSD1 NSD2 NSD3 NTRK1 NTRK2 NTRK3 NTSR1 NUAK1 NUAK2 NUDT10 NUDT11 NUMA1 NUP133 NUP153 NUP210 NUP214 NUP98 NUTM1 NYNRIN OBSCN OGG1 OLFM4 OLIG2 OMD OMG OR2L13 OR4E2 ORMDL3 OSR1 OXSR1 P2RX7 P4HB PABPN1 PAFAH1B2 PAK1 PAK2 PAK3 PAK4 PAK5 PAK6 PALB2 PAPPA PARP1 PARP9 PASK PATZ1 PAWR PAX3 PAX5 PAX7 PAX8 PAXIP1 PBK PBX1 PCDH15 PCM1 PCNA PCP4L1 PCSK7 PDCD1 PDCD11 PDE4DIP PDGFA PDGFB PDGFRA PDGFRB PDIK1L PDK1 PDK2 PDK3 PDK4 PDPK1 PDZRN4 PEAK1 PER1 PEX5L PGAP3 PGGT1B PGR PHF3 PHIP PHKG1 PHKG2 PHOX2B PI4K2A PI4K2B PI4KA PI4KB PICALM PIGU PIK3C2A PIK3C2B PIK3C2G PIK3C3 PIK3CA PIK3CB PIK3CD PIK3CG PIK3R1 PIK3R2 PIK3R4 PIKFYVE PIM1 PIM2 PIM3 PINK1 PIP4K2A PIP4K2B PIP4K2C PIP5K1A PIP5K1B PIP5K1C PIP5KL1 PKDCC PKHD1 PKMYT1 PKN1 PKN2 PKN3 PLAG1 PLAT PLCB2 PLCG1 PLCG2 PLD1 PLEKHA5 PLK1 PLK2 PLK3 PLK4 PLPP5 PMAIP1 PML PMS1 PMS2 PNCK PNMT POMK PORCN POU2AF1 POU5F1 POU5F1B PPARA PPARD PPARG PPARGC1A PPM1E PPP1R3A PPP2CA PPP3CA PPP3CB PPP3CC PPP3R1 PRAG1 PRAME PRCC PRDM16 PREX2 PRKAA1 PRKAA2 PRKACA PRKACB PRKACG PRKAR1A PRKAR1B PRKCA PRKCB PRKCD PRKCE PRKCG PRKCH PRKCI PRKCQ PRKCZ PRKD1 PRKD2 PRKD3 PRKDC PRKG1 PRKG2 PRKX PRP4K PRRX1 PSEN1 PSEN2 PSENEN PSIP1 PSKH1 PSKH2 PSMA4 PTCH1 PTCH2 PTEN PTGS2 PTK2 PTK2B PTK6 PTK7 PTPN1 PTPN11 PTPN22 PTPRC PTPRD PTPRT PTPRU PTTG1 PXDN PXK PXN RABEP1 RAC1 RAD21 RAD50 RAD51 RAD51B RAF1 RAG1 RALA RALB RALBP1 RALGDS RANBP17 RANBP9 RAP1GDS1 RAPGEF2 RARA RARB RARG RASA1 RASA3 RASGRF1 RASGRF2 RB1 RBBP8 RBL1 RBL2 RBM15 RBPJ RCBTB2 RECQL4 REL RELA REM1 RET RFC4 RGL1 RGL2 RGL3 RGL4 RGS22 RHEB RHOA RHOH RHPN2 RICTOR RIF1 RIMS2 RIOK1 RIOK2 RIOK3 RIPK1 RIPK2 RIPK3 RIPK4 RNASEL RNF130 ROBO1 ROBO2 ROCK1 ROCK2 ROR1 ROR2 ROS1 RPGRIP1 RPL22 RPN1 RPS6 RPS6KA1 RPS6KA2 RPS6KA3 RPS6KA4 RPS6KA5 RPS6KA6 RPS6KB1 RPS6KB2 RPS6KC1 RPS6KL1 RPTOR RRM2 RSKR RUNX1 RUNX1T1 RUNX2 RXRA SACS SBDS SBK1 SBK2 SCARA5 SCD SCD5 SCRIB SCYL1 SCYL2 SCYL3 SDCCAG8 SDHB SDHC SDHD SEMA3B SEMA5B SEPTIN3 SEPTIN5 SEPTIN6 SEPTIN9 SERPINA12 SERPINB1 SERPINB4 SET SETDB1 SFPQ SGK1 SGK2 SGK3 SH3GL1 SHC1 SHH SHISAL2A SIK1 SIK2 SIK3 SIRAL2 SIRT1 SIX4 SKIL SKP2 SLC14A1 SLC22A15 SLC22A3 SLC29A1 SLC45A3 SLC60A1 SLC6A8 SLCO4A1 SLK SMAD2 SMAD3 SMAD4 SMAD7 SMARCA4 SMARCB1 SMC2 SMG1 SMO SMURF1 SMURF2 SNRK SNX19 SOCS3 SORL1 SOS1 SOST SOX10 SOX11 SOX2 SP1 SP110 SP140 SPAG8 SPEG SPEN SPP1 SPRY2 SPTAN1 SRC SRF SRMS SRPK1 SRPK2 SRPK3 SRSF3 SS18 SS18L1 SSU72 SSX1 SSX4 STAC2 STAG3 STAR STARD3 STAT1 STAT3 STAT5A STAT5B STAT6 STIL STK10 STK11 STK16 STK17A STK17B STK24 STK25 STK26 STK3 STK31 STK32A STK32B STK32C STK33 STK35 STK36 STK38 STK38L STK39 STK4 STK40 STKLD1 STRADA STRADB STRN4 STYK1 SUFU SULF1 SULF2 SUZ12 SYK TAB1 TAB2 TACC3 TAF1 TAF15 TAF1L TAL1 TAL2 TAOK1 TAOK2 TAOK3 TBCK TBK1 TBX18 TBX22 TCEA1 TCERG1L TCF12 TCF21 TCF3 TCL1A TEC TEK TENM1 TERT TESK1 TESK2 TET1 TET2 TEX14 TFDP1 TFE3 TFEB TFG TFPT TFR2 TFRC TG TGFB1 TGFB2 TGFB3 TGFBR1 TGFBR2 TGS1 THBS3 THRAP3 THRSP TIAM1 TIE1 TIMP3 TLE1 TLK1 TLK2 TLN1 TLR3 TLR4 TLR7 TLR9 TLX1 TLX3 TMEM123 TMEM200A TMEM74 TMPO TMPRSS2 TNF TNFAIP3 TNFRSF10B TNFRSF11B TNFRSF12A TNFRSF13B TNFRSF13C TNFRSF17 TNFRSF18 TNFRSF1A TNFRSF1B TNFRSF4 TNFRSF8 TNFRSF9 TNFSF10 TNFSF11 TNIK TNK1 TNK2 TNKS2 TNN TNNI3K TNRC6B TOE1 TOP1 TOP2A TOP2B TOPBP1 TOX TOX3 TP53 TP53BP1 TP53RK TP63 TP73 TPH1 TPM3 TPM4 TPO TPPP TPR TRADD TRAF2 TRAF6 TRIB1 TRIB2 TRIB3 TRIM24 TRIM28 TRIM33 TRIM36 TRIM37 TRIM42 TRIM67 TRIO TRIP11 TRIP13 TRPM6 TRPM7 TRPM8 TRPS1 TRRAP TSC1 TSC2 TSHR TSSK1B TSSK2 TSSK3 TSSK4 TSSK6 TTBK1 TTBK2 TTK TTL TTN TUFT1 TWF1 TWF2 TXK TYK2 TYRO3 UBE2O UBE3B UBR5 UHMK1 ULK1 ULK2 ULK3 ULK4 UNC13C UNC79 URB2 USP6 VAV1 VCPIP1 VDAC1 VDR VEGFA VEGFC VEGFD VHL VPS13B VRK1 VRK2 VRK3 WAS WBP4 WDHD1 WEE1 WEE2 WHR1 WIF1 WLS WNK1 WNK2 WNK3 WNK4 WNT1 WRN XIAP XPA XPC XPO4 XPO5 YAP1 YES1 YWHAH YWHAQ ZAP70 ZBTB16 ZFP69B ZFYVE9 ZMYM2 ZMYND10 ZNF217 ZNF331 ZNF384 ZNF423 ZNF497 ZNF521 ZNF608 ZNF668
